Paper: PMC5747361
Source: Rummagene, which extracts columns of genes from supplementary tables. Genes are given as human symbols even where the study used another organism, and not in the table's order.

Column: v1.xml-Table_1-Unnamed_3
Genes (7): CBFA2T3, CLN6, KCNG2, MUC12, PLPPR4, PRDM16, TBC1D16
